Paper: PMC5629364
Gene lists read by software from the paper's tables and supplementary files (Rummagene). Names were converted to human gene symbols, whatever the organism studied; row order is not kept.

Column: leu201748x2.xls-Table_S5-Unnamed_0; leu201748x2.xls-Table_S14-Gene_mutation
Caption: Click here for additional data file
Genes (23): SF3B1 IDH2 NRAS STAG2 FLT3 SMC3 SMC1A CEBPA U2AF1 IDH1 PHF6 DNMT3A ASXL1 TP53 PTPN11 NPM1 EZH2 KIT KRAS TET2 WT1 RAD21 RUNX1

Column: leu201748x2.xls-Table_S7-hgnc_symbol; leu201748x2.xls-Table_S7-ensembl_gene_id
Caption: Click here for additional data file
Genes (6): CIBAR1 VWA8 RHOC SCRN1 F2RL1 CD34

Column: leu201748x2.xls-Table_S8-Gene; leu201748x2.xls-Table_S8-Ensembl_ID
Caption: Click here for additional data file
Genes (24): CARF NDFIP1 MAP7 PLA2G4A ANGEL1 TRPS1 ETFB LDAF1 DAPK1 FGFR1 LAPTM4B CPT1A PBX3 HEATR6 TRIM44 SLC25A12 ARL6IP5 VAV3 C1RL BTBD3 SLC2A5 PLOD3 BSPRY PTP4A3

Column: leu201748x2.xls-Table_S9-ensembl_gene_id
Caption: Click here for additional data file
Genes (40): PLCH1 LRRC61 EEF1AKMT3 FRMD4B ARFGEF1 ZBTB39 NIPAL2 RBPMS SETDB1 VGLL4 ABCG1 PNPLA4 CSDE1 ZNF500 NAB1 ZNF304 MAP3K7 ATP1B1 PPP1R10 ZFP30 RABGAP1 C2CD2 IQGAP2 CDIP1 ADGRG1 ATXN7L3B TRAF3IP2 NF1 ARL3 UBR5 LRRC8B ARPP19 TGIF2 EIF2S3 SLC9A7 PPIG PAQR6 EIF2S3B CLN5 PTCD2

Column: leu201748x2.xls-Table_S9-hgnc_symbol
Caption: Click here for additional data file
Genes (39): NIPAL2 ATXN7L3B CSDE1 LRRC61 PNPLA4 ADGRG1 ARFGEF1 ZNF304 EIF2S3 FRMD4B MAP3K7 C2CD2 CDIP1 PAQR6 UBR5 ZBTB39 ABCG1 PTCD2 ARPP19 CLN5 ATP1B1 PLCH1 SLC9A7 LRRC8B ARL3 TRAF3IP2 NF1 PPIG ZNF500 IQGAP2 VGLL4 ZFP30 NAB1 RBPMS EEF1AKMT3 PPP1R10 RABGAP1 TGIF2 SETDB1

Column: leu201748x2.xls-Table_S9-Gene_Symbol
Caption: Click here for additional data file
Genes (39): ZBTB39 ABCG1 EEF1AKMT3 RBPMS C2CD2 LRRC61 IQGAP2 UBR5 PPIG LRRC8B PNPLA4 SETDB1 SLC9A7 TGIF2 CDIP1 ZNF304 ATP1B1 FRMD4B NAB1 RABGAP1 TRAF3IP2 ARL3 PAQR6 CSDE1 CDK12 EIF2S3 VGLL4 PTCD2 NF1 PPP1R10 PLCH1 NIPAL2 MAP3K7 ZNF500 ZFP30 ADGRG1 ARPP19 CLN5 ARFGEF1

Column: leu201748x2.xls-Table_S10-ensembl_gene_id
Caption: Click here for additional data file
Genes (87): H2BC8 HOXB2 LONP2 PDE10A RBPMS MREG HTR1F FAM3C SPINK2 COL5A1 SMARCA1 KLF4 MLLT3 DAPK1 GUCY1A1 ST3GAL6 LPP INSIG1 SLC17A9 CACNB2 ABCB4 BAALC INPP4B MSMO1 RSL1D1 DUSP6 SEL1L3 HES1 RBM7 TFPI RPL31 ELK3 H2BC6 CFHR1 WDR91 JUN H2BC5 CRHBP FLT3 YES1 PAM DRAM1 PLSCR4 HOPX HLF HOXA5 EIF5 ZNF165 ABCB1 ITSN2 ALCAM DNAJB9 TPT1 MCTP1 OSER1 ANK3 MYO5C DLK1 PRKCH PROM1 CFH ATP8B4 H2BC10 KDM2A ADGRG6 SOCS2 FOXO1 PTK2 ZEB1 RGCC FRMD4B NPR3 DDX5 TCEAL9 PNP PPP1R16B SPTBN1 MEIS1 CRIM1 BEX1 SLC25A36 ERG CYLD TMEM38B OGT BCL11A PNISR

Column: leu201748x2.xls-Table_S10-hgnc_symbol
Caption: Click here for additional data file
Genes (86): ZEB1 WDR91 PNP ATP8B4 SLC17A9 FRMD4B PAM HTR1F RPL31 ABCB4 H2BC5 HOXB2 H2AC19 ERG EIF5 MEIS1 TCEAL9 INPP4B PPP1R16B TFPI MYO5C SPINK2 TMEM38B PTK2 ABCB1 OSER1 RSL1D1 ADGRG6 RBPMS ELK3 CRIM1 HLF SLC25A36 BEX1 PLSCR4 SOCS2 LPP ST3GAL6 ZNF165 OGT HOPX MLLT3 ITSN2 KLF4 RGCC ALCAM MSMO1 CYLD FLT3 CFH BCL11A H2AC18 HOXA5 DUSP6 PDE10A PRKCH SMARCA1 SEL1L3 PNISR ANK3 MCTP1 YES1 CACNB2 GUCY1A1 JUN TPT1 LONP2 INSIG1 DDX5 PROM1 FAM3C NPR3 HES1 CFHR1 MREG DNAJB9 COL5A1 FOXO1 RBM7 SPTBN1 DLK1 CRHBP BAALC KDM2A DRAM1 DAPK1

Column: leu201748x2.xls-Table_S10-Gene_Symbol
Caption: Click here for additional data file
Genes (80): RBPMS HES1 CRHBP CRIM1 PPP1R16B MLLT3 HOXA5 HLF H2BC5 PLSCR4 PROM1 DLK1 KLF4 TCEAL9 ALCAM RPL31 TFPI FLT3 JUN ATP8B4 MCTP1 SPINK2 ADGRG6 HTR1F FGFR1 SLC25A36 FOXO1 DDX5 FAM3C WDR91 ZNF165 SOCS2 ITSN2 LONP2 SMARCA1 HOPX NPR3 ST3GAL6 OSER1 TMEM38B EIF5 PDE10A RGCC DNAJB9 OGT ELK3 KDM2A TPT1 PNISR INPP4B LPP ABCB1 CYLD COL5A1 PRKCH SLC17A9 MREG ZEB1 DAPK1 BEX1 BAALC INSIG1 RSL1D1 DUSP6 RBM7 SPTBN1 MSMO1 BCL11A PAM CACNB2 HOXB2 YES1 ERG MEIS1 FRMD4B ANK3 GUCY1A1 DRAM1 MYO5C PTK2

Column: leu201748x2.xls-Table_S11-Gene_symbol
Caption: Click here for additional data file
Genes (58): RPL35A TCEAL9 LGALS3 MRC1 GOLGA8A BCAT1 TM4SF1 HBG2 MSI2 GUCY1A1 AIF1L NPDC1 RAB13 MXRA7 ARMCX1 CIBAR1 SYNJ2 MAP1A FHL1 NPL TMEM163 GPSM1 TESC SCHIP1 PRTFDC1 MARVELD1 IL2RA IL23A MYO5C SCD ADGRG1 RAB34 H2AC7 SOCS2 SLC25A37 MAST4 SHANK3 PHGDH TCF4 TMEM131L COL6A1 DAPK1 DOCK1 ABI2 RUNX1 LAPTM4B HOPX BCL11A CD109 TSC22D1 ZBTB8A BEX3 COL24A1 ATP8B2 ACP6 SPARC LIMS3 TMEM273

Column: leu201748x2.xls-Table_S11-ensembl_gene_id
Caption: Click here for additional data file
Genes (59): CIBAR1 MRC1 NPL SCD IL23A COL6A1 SYNJ2 ZBTB8A AIF1L SLC25A37 MAST4 LGALS3 TM4SF1 ABI2 TMEM131L MSI2 GUCY1A1 LAPTM4B DAPK1 GOLGA8A SHANK3 BCAT1 SOCS2 MARVELD1 PRTFDC1 TCEAL9 ARMCX1 TESC MAP1A HOPX LIMS3 RUNX1 RPL35A ATP8B2 TMEM163 H2AC7 BEX3 IL2RA SPARC ACP6 PHGDH MYO5C COL24A1 TCF4 MXRA7 FHL1 SCHIP1 GPSM1 BCL11A MELTF ADGRG1 DOCK1 NPDC1 RAB34 HBG2 TMEM273 CD109 RAB13 TSC22D1

Column: leu201748x2.xls-Table_S12-Gene_Symbol
Caption: Click here for additional data file
Genes (95): TSPAN7 UGGT2 RGS16 TNFRSF12A PLCG1 CDC42EP4 CTNNAL1 SMG1 PIK3R4 PRG2 ANGPTL4 HOXB5 AFP LCN2 NR2F2 ANGPT1 SEMA3F HOXB2 PLIN2 CD3D FHL2 IL6ST AZGP1 DAPK1 NFIB NRP1 SELENBP1 WDR82 SLC7A7 CARD8 ISG20 TSPAN32 DMKN PBX3 TRIB2 LAMB3 UGCG SERPINA5 COL1A1 SNX9 APOC1 SKAP2 PMEPA1 PRSS23 NFKBIB FLT3 FBLN2 LAD1 DENND4B PMP22 EZR PXDN ADGRB2 DUSP4 GUCY1A1 SRPX AGT KRT13 TCF4 FARP1 GYPC FOXO1 MSI2 CNN3 ID3 STX1A PALM2AKAP2 HOXA4 SDSL SLC6A8 TUBB MAL ADGRE1 AGRN SLC2A1 NBL1 LGMN MAP7 HOXA10 EML4 NFKB1 TACSTD2 APOB TUSC3 FGFR1 BCL11A SFTPB TBXAS1 IFI27 DMWD TGM2 MSLN PVALB GLUL S100P

Column: leu201748x2.xls-Table_S12-ensembl_gene_id
Caption: Click here for additional data file
Genes (106): MSI2 PIK3R4 TUBB SKAP2 FLT3 CDC42EP4 DMWD NFKB1 FERMT2 SNX9 ISG20 GUCY1A1 ANGPTL4 KRT13 FBLN2 IFI27 FOXO1 HOXA4 CNN3 PXDN MSLN TBXAS1 CTNNAL1 WDR82 PMP22 DPEP2 COL1A1 UGCG CD3D ID3 NFIB PLCG1 SDSL TSPAN7 SRPX MAP7 AGRN SLC6A8 MAL ADGRB2 NRP1 PBX3 DENND4B PRG2 APOB ADGRE1 SERPINA5 HOXB2 TSPAN32 ARHGAP22 NR2F2 FGFR1 PRSS23 ANGPT1 AZGP1 S1PR1 SLC7A7 HORMAD1 LAMB3 ENDOD1 CKMT1B IL6ST VASN TRIB2 EZR HOXB5 TGM2 BAIAP2L1 FHL2 LDAH SFTPB SLC2A1 LAD1 DAPK1 BCL11A DMKN AGT PVALB DUSP4 FARP1 S100P GLUL TNFRSF12A SMG1 SEMA3F APOC1 UGGT2 CARD8 PLIN2 EML4 NFKBIB HOXA10 LCN2 RGS16 GYPC AFP STX1A TACSTD2 SMAGP UQCRFS1 SELENBP1 TCF4 LGMN BAHCC1 TUSC3 PMEPA1

Column: leu201748x2.xls-Table_S13-ENSG
Caption: Click here for additional data file
Genes (678): BRAF FANCM SLX1A CYP1A1 ITGA2 LRP2 CBX7 GNA11 CD79A EPHA3 PPP2R1A PXDN SOS1 AKT2 NAT1 CCNE1 DNER RBBP8 GUCY1A2 NFKBIA SMC1A STAT3 EME1 CARD11 CDK6 CHEK2 SIRT4 DAXX DNMT3A SLC4A5 JAK3 CYP1A2 FCGR3A UGT2B15 PRDM1 DRD5 FGF6 TSC1 SPTA1 CDKN1A TET2 ZNF217 PTCH1 CYP2D6 TSC2 GNAQ ZNF471 NFE2L2 FAT3 LRP1B TCP11L2 CBFB CYP2C8 MYCN SYNE3 BICRA IRS2 SACS RHEB PBRM1 TTLL9 RUNX1T1 FGF4 AFF2 PDGFRB THSD7B TYMS CHD8 MYO5B XPA POLD3 POLE LAMA4 TCERG1 HSP90AA1 DIS3 AGAP6 STX2 NTRK1 PRKAR1A BHMT2 SMAD3 SZRD1 GNA13 GATA3 CTIF PIK3CA CDC27 UBR3 FGF3 RAD51D MTUS2 MYH11 CASP8 SH2B3 NOTCH2 SMARCD3 RAD51C GXYLT1 ARID1A POLD1 SOX9 FGFR1 MYOCD RAD50 DPF3 ACO1 XIRP2 RPS2 PIK3R1 MBD1 EPHB1 BCORL1 NABP1 SLC22A2 CDK8 PTPN11 PTEN BRD9 ETV6 ZNF620 UBE2N BTK PTPN22 INHBA NSD1 SLC44A3 NLRP5 SRSF2 MAP2K1 SUFU DNAH11 FLT3 DDX5 FOXQ1 RHOA NRP2 ZNF679 STAT4 PTPN12 AR ITPA CYP1B1 RPTOR DOT1L MPO TRAF7 CREBBP CDKN2C POU2AF1 MAN1B1 MYC EZR TOP1 PMS1 BMPR1A INTS12 SFPQ KMT2D DNAH9 IGF1R FANCL TPMT GID4 PCBP1 HLA-A IKZF1 U2AF1 ABCC4 DNAH5 KDR HBG2 MED23 HGF MAP4K3 HUS1 PIK3CG FANCC DDB2 KMT2C KAT6A SMARCA2 ARFRP1 FRG1 MYO15A SDHAF2 ERBB2 SF3B1 CD70 CDKN2B SETBP1 BRIP1 CHD4 PAK3 NTRK2 NLRP2 ST6GAL2 CYP2C9 H2AX NAT2 CCND3 PAX5 ESR1 NIPA2 EDNRB DMC1 JUN SEPTIN9 CD1D MSH2 SRC DIAPH1 CDH1 CUL3 FGFR2 BAP1 RPA2 SMARCD1 ERRFI1 BCOR ACVR2A TIAM1 BAZ2B PYHIN1 FANCD2 MGA ALK SETDB1 CUL4B REL CYP3A5 FAT1 SDHC TP53BP1 RHBDF2 ADGRA2 KLHL8 ING1 SDHD KIT CD79B GNPTAB PALLD ZFHX3 FH ABCC2 EME2 TNR APC TTN ARID2 B2M FOXP1 TXNDC8 RAD1 FSCB CTNNA1 SLC19A1 SMARCC1 NBN PCDH15 ZNF770 COL12A1 KIF5A TPO RPL5 MUS81 FZD3 ERCC5 ZNF703 MUTYH MUC17 CCND2 TCF4 ZNF226 ATM BRCA2 PRKDC MAP7 KLF4 BARD1 SEMA3C MYO1B BABAM2 RAD51 MED12 ATR SCN9A MAP3K1 NBPF1 FOXA1 EP300 RAC1 SMARCC2 MIER3 KLHL6 MAX AXIN2 GATA1 SOCS1 BCL7A HRAS ROS1 SMARCE1 CDKN1C CDK4 TBX3 MDC1 FANCE WT1 TMEM127 NOTCH1 DDR2 SLC15A2 MAP3K13 IRF6 MPL STAG2 EPCAM CIC MYD88 SPEN SLC22A1 FRMD7 OTOP1 VHL BCL7B STN1 QKI BRD8 MEN1 NQO1 COL5A1 PRF1 EPHA2 GPS2 CACNA1E CYLD AXIN1 SMARCD2 BLM CCDC120 WAS TP53 PHF10 HBE1 CEBPA MDM2 PMS2 NTRK3 DDX3X SETD2 GSTM1 AKT3 XPO1 MAP2K4 GOPC FLT4 GSTP1 JAK1 RPL22 OR2T35 GSK3B MCL1 ERCC4 ADGRD1 BCL2L1 GUSB GATA2 ESR2 PHF6 BCL11A PHOX2B RXRA PDSS2 CCN6 CUX1 DNAH2 FOXL2 ERG CCND1 USH2A FGF19 TENT4B DIS3L2 GEN1 MYH4 ZRANB3 ARAF SLC1A3 POU2F2 RAD17 MORC4 RIT1 FLG CRLF2 SMARCA4 PMAIP1 BCL6 SPOP ACVR1B PIK3R2 CEP76 SERPINB13 STK11 PDGFRA PCNA AKT1 NCOR1 KRAS AXL PPM1D CNBD1 FANCB TRIM23 SLCO1B3 SMAD2 ARHGAP35 SBDS LZTR1 RB1 RAF1 MTOR SOX17 ZIC3 TSHR TERT BBC3 SULT1A1 POLD4 EXT2 ABL2 ARID5B RAD9A BRINP3 TPX2 UGT2B7 ELOC MYH2 ANKRD24 GREM1 SOX2 PPP1R3A UGT2B17 SELP EXT1 GALNT12 RAD21 SCG2 SLC1A6 GPC6 AMER1 RARA FLCN ITPKB IGSF10 IRF4 FGFR4 SMC3 XRCC2 ADNP SMAD4 BCL2 SOX10 COL1A2 ACTL6B OR52N1 EGFR ALPK2 SMARCB1 NABP2 SLC22A6 FKBP9 CTNNA2 MLH1 NF1 PDK1 MDM4 DPF2 PALB2 SLC26A3 TET1 FUBP1 NF2 CEP57 CYP2E1 ERCC2 RBM10 ABLIM2 MRE11 OTUD7A ATRX MET DPYD MXRA5 FANCG USP25 ABCG2 BCLAF1 ERCC3 BCL7C RTEL1 EZH2 FGFR3 NUP93 EMSY UMPS TNFAIP3 AURKB ELF3 RPS15 SLCO1B1 KEAP1 SH3GL1 MTHFR EPHB6 ZNF750 TEX15 KMT2A COL5A3 MSH3 SMO MITF JAK2 ABCB1 CHEK1 FANCF DPF1 FGF10 DCAF8L2 LAMC1 AURKA CDK12 RAB40A BRCA1 PPP6C RPA1 NKX2-1 EZH1 HRNR FGF14 HNRNPK ABRAXAS1 ALKBH6 DNMT3B PDPK1 SCN11A H3-3A LAMA2 ZNF668 TCF7L2 IDH2 CSMD3 SNX25 MYH3 RSBN1L ASXL1 MYO5A FHIT FBXW7 KMT2E TCHH PTPRD EPHA5 CYP2C19 TNFRSF14 POLD2 AZGP1 TDRD10 NUP210L BCL11B H1-4 COL6A3 KDM5A GABRA6 DNMT1 MLH3 OR4A16 MYO3A IDH1 NOTCH3 SGK1 EGFLAM RPA3 TGFBR2 RET NTN4 MYB CDKN1B CDH10 KDM5C WHR1 TP63 IL7R CTNNB1 CAP2 CYP2A6 WRN SEM1 GNAS BCL2L2 FLT1 GRIN2A ABCC9 RASA1 ARID1B TAP1 KEL ABL1 BRD3 AJUBA KDM6A SIGLEC1 OR10H3 XRCC3 RNF43 TBL1XR1 KRTAP4-11 LCTL CCDC6 MYCL CDH18 FANCA XPC RUNX1 ERBB4 OR1S2 DNAH3 GOT1 CBL RICTOR ERBB3 TREX1 ASCL4 NOTCH4 WASF3 DICER1 LIG1 TRAF3 SS18 FGF23 MAP2K2 GPC3 PCDH18 SLX4 UGT1A8 MSH6 CDC73 SDHB FANCI FCGR2A CRKL ACTL6A BUB1B HNF1A MAP3K21 PTK2B CSF1R BPTF HOXB13 UGT1A1 CTCF CDKN2A ANK3 NPM1 NRAS CYP2B6 ALB C3orf70 INPPL1 TENT5C TBC1D12 WWP1 COL7A1 FSTL5 EIF2S2 CYP3A4 IPO7

Column: leu201748x2.xls-Table_S13-GENE_NAME
Caption: Click here for additional data file
Genes (701): FANCD2 ERBB3 TSHR ZNF620 SOX17 AZGP1 PCNA DPF1 DIAPH1 COL5A1 ABRAXAS1 RAD9A IDH2 MYO3A GEN1 MTOR PRKAR1A COL7A1 PHF10 CYP2B6 TTLL9 TPX2 EME1 DNAH3 MT-ND6 SDHC MT-ND5 POU2F2 RPA1 PCBP1 SEPTIN9 BCLAF1 ZNF703 PTPRD TREX1 STAT4 LZTR1 GSTM1 ABCC9 RAD21 EGFR AURKA TRAF3 SMC1A HNRNPK MAP3K21 FZD3 GOPC PAK3 AFF2 WHR1 RICTOR ATR TCF4 ELF3 EME2 SRSF2 BCL7A ERRFI1 CD70 FANCE MYB CTNNB1 DMC1 MDM2 CHEK1 PDK1 ITPA CYP2C9 GSTP1 ARID5B COL6A3 KIF5A UGT1A1 SLC4A5 ZNF770 EPHA5 GPC3 LRP1B FGFR3 MT-ND1 CD1D SEMA3C MT-ND3 STN1 PBRM1 INTS12 NUP93 PMAIP1 OTUD7A MLH3 AR COL1A2 SFPQ ABLIM2 FGFR4 SLC1A3 RPL5 FGF6 CDKN2B NTN4 OR2T35 NUP210L MXRA5 KMT2A CDH10 BCL7C AKT3 SUFU FGFR2 POLD3 JAK2 IDH1 TCHH BRD3 SCG2 STK11 CARD11 DNMT3B FBXW7 ATRX INPPL1 KLF4 MAP3K13 SH2B3 SCN11A NIPA2 MYD88 APC GUCY1A2 CACNA1E SYNE3 MUTYH DAXX COL5A3 TSC1 SERPINB13 WRN ADGRD1 ACTL6B RAD51 CYP1B1 ZRANB3 NOTCH1 SMO RAD51D CHEK2 CUX1 SOX10 BRIP1 DOT1L CHD4 SOD2 RSBN1L MYO5A MPO SIGLEC1 FANCC ERG UGT2B17 TOP1 RAF1 XRCC2 BCORL1 STAT3 CASP8 HLA-A TET1 SETBP1 MICAL2 MCL1 TGFBR2 NBN RPS15 TNFRSF14 TP53 CREBBP SMARCB1 FCGR3A ERCC2 CIC FHIT ABCC2 SBDS CDKN1C POLE ZNF750 ABCC4 STAG2 NTRK1 DNAH5 CDK4 PTPN12 CD79A PTK2B EPHA3 H4C2 MAP7 POU2AF1 FSTL5 SMARCA2 SDHB DCAF8L2 DNAH9 CDKN2C KMT2B PPP6C RPS2 NTRK3 SS18 CDKN1B CEP76 AKT1 TCF7L2 JAK3 PALLD TTN KRAS GREM1 KMT2C NTRK2 MT-ND4 RXRA GXYLT1 ARHGAP35 IKZF1 ST6GAL2 ARAF RAD50 ARID1B KDM6A SLX4 LCTL CDC27 PXDN NABP2 NAT1 BRD8 CHD8 FUBP1 AXIN2 PCDH18 EPHA2 ACTL6A DIS3 CTNNA1 MT-CYB SLC22A1 FOXQ1 GOT1 FOXP1 FGF3 TSC2 NFE2L2 ABCB1 CBX7 TMEM127 MGA PPP1R3A BCL11A XRCC3 GPS2 MAP2K4 UGT2B15 MEN1 ERCC3 NF1 PRF1 FGF4 TENT5C C3orf70 THSD7B SLC44A3 DDX5 FRMD7 FANCL TRAF7 PHF6 ABCG2 PKD1L2 MLH1 AURKB MYCL CUL4B SLCO1B1 RPA3 GPC6 IGSF10 ITGA2 OR52N1 MTUS2 MAP3K1 SLCO2B1 UGT2B7 GNAS BAP1 EPHB6 KLHL6 MAX DNAH2 COL12A1 SDHD PPM1D B2M NRAS POLD1 BABAM2 IGF1R FRG1 ZIC3 ZNF595 PMS2 MYO1B CTIF FOXA1 ROS1 MYH2 ALKBH6 RAD17 GNAQ PTCH1 JAK1 KDM5A SLC15A2 SH3GL1 MYO5B WT1 ING1 BRD9 LAMA4 GID4 PPP2R1A POLD4 MT-CO3 MED23 BCL2L2 CYP2C19 DDX3X TP63 SRC GUSB BPTF SELP SLC26A3 FGFR1 MORC4 FANCA KEAP1 BRAF ZNF668 ERBB2 NABP1 UBE2N CYP2A6 JUN BCL7B NRP2 CCDC120 ADGRA2 SACS IPO7 PYHIN1 PAX5 PDPK1 MYH4 FSCB TCERG1 SLC19A1 MYO15A PIK3R1 U2AF1 NOTCH2 STX2 NLRP5 VHL AMER1 MED12 MIER3 HRNR FOXL2 NOTCH4 SNX25 TXNDC8 CYP1A2 MDC1 GNA13 SOCS1 XPO1 RARA TPO NOTCH3 DNER SMARCC2 BCL2 MT-ND4L PRKDC SOX2 ALPK2 CYP2C8 PALB2 SMARCE1 SMARCC1 RAD1 SMARCD3 SULT1A1 SF3B1 UMPS GATA1 ALK BUB1B RHEB DPF2 SPTA1 MSH6 SLC22A6 ATM KAT6A ANKRD24 FANCF SMARCD1 BICRA TDRD10 ITPKB SMAD2 EZH2 MT-ATP6 EP300 BRCA1 RPL22 EXT1 DNMT1 ZNF226 NQO1 BMPR1A NFKBIA ETV6 CCN6 MYCN RIT1 CRLF2 CDK6 CCND1 ASXL1 SDHAF2 SZRD1 SMARCA4 CRKL ELOC CDH1 TBX3 RAB40A MAP2K2 CEBPA REL ABL2 POLD2 USH2A CAP2 MTHFR MSH3 HBE1 TNFAIP3 CBL TYMS OR10H3 TPMT PMS1 AXL SLC22A2 FGF19 FLT3 FGF14 FLCN GALNT12 WASF3 HNF1A NLRP2 LRP2 ZNF217 TENT4B GRIN2A PCDH15 ERBB4 EZH1 PRDM1 GABRA6 CNBD1 SETD2 KIT CSMD3 RBM10 SLX1A SLCO1B3 TAP1 OR4A16 MITF EPCAM PDGFRA DDB2 SETDB1 RHBDF2 MYH3 SOS1 GATA2 HRAS PTPN11 ERCC5 MSH2 TBL1XR1 CCND2 BAZ2B KDM5C ABL1 HOXB13 SMAD3 FH LIG1 BCOR FAT3 MPL CUL3 CEP57 BARD1 SGK1 BLM QKI ARID2 TIAM1 KLHL8 ANK3 NPM1 EGFLAM PHOX2B RPA2 CCND3 ACVR2A RTEL1 BTK H3-3A CDKN1A MET FLG FAT1 DPYD FLT1 TRIM23 CD79B FGF10 EMSY MDM4 IL7R ZNF679 RB1 CDC73 DICER1 RAD51C MAN1B1 TNR FANCM CSF1R KRTAP4-11 DRD5 DNAH11 AKT2 CCDC6 BRINP3 MEF2B IKBKE FKBP9 FANCB H2AX RHOA H3C2 HBG2 XPA GSTT1 CYLD GNA11 XPC ARID1A MT-CO1 NBPF1 DDR2 XIRP2 CCNE1 PTPN22 GSK3B TET2 CDK12 HSP90AA1 HGF KMT2E PIK3CA NKX2-1 MUS81 USP25 TCP11L2 MAP2K1 SMAD4 MYH11 RUNX1 SLC1A6 CDKN2A FANCI RNF43 TEX15 DPF3 SPEN CBFB CYP3A4 ACVR1B MUC17 WWP1 PTEN BCL6 INHBA RUNX1T1 SCN9A MT-ND2 IRF4 FLT4 EZR ZFHX3 MYOCD PIK3CG BCL2L1 KEL RASA1 FANCG SMC3 ADNP AXIN1 WAS NF2 ARFRP1 TBC1D12 CYP2D6 LAMA2 PDSS2 CYP2E1 DIS3L2 SOX9 GATA3 ESR1 CDH18 GNPTAB H1-4 RET ERCC4 MYC H4C5 RAC1 NSD1 EXT2 SIRT4 IRS2 CYP1A1 BCL11B LAMC1 CYP3A5 EDNRB MRE11 CTCF PDGFRB FCGR2A OR5L1 TERT IRF6 RPTOR ASCL4 AGAP6 BRCA2 HUS1 PIK3R2 ZNF471 CTNNA2 FGF23 BHMT2 MBD1 ACO1 EIF2S2 AJUBA ESR2 BBC3 SPOP MT-ATP8 CDK8 UBR3 EPHB1 NCOR1 OTOP1 DNMT3A ALB NAT2 KDR OR1S2 MAP4K3 TP53BP1 RBBP8 MT-CO2 SMARCD2

Column: leu201748x2.xls-Table_S15-Gene_Name
Caption: Click here for additional data file
Genes (25): SMC1A PHF6 PTPN11 NPM1 EZH2 RUNX1 TP53 STAG2 SMC3 KIT SF3B1 CEBPA NRAS WT1 SRSF2 ASXL1 PTEN TET2 FLT3 IDH1 U2AF1 DNMT3A RAD21 IDH2 KRAS
